Paper: PMC3507642
Gene lists read by software from the paper's tables and supplementary files (Rummagene). Names were converted to human gene symbols, whatever the organism studied; row order is not kept.

Column: 1471-2164-13-355-S4.xlsx-direct_AR-activation_Cmpd30-DN-HUGO
Caption: of them were down-regulated (P = 3.10e-10) but also many were up-regulated (P = 8.21e-**4**)  Additional file 4sFile2. Drug-modulated direct activation and repression targets of AR from small molecule antagonism  Click here for file
Genes (193): ABHD2 ABRACL ACADL ACSL3 ACTR1A ACVR1C ADRB1 AFF3 AGTR1 ALDH1A1 ARAP2 ARMC8 ASPH ATP6V0A2 B3GALT2 BAZ1A BMPR1B BTG3 C2orf76 CCDC15 CCDC50 CCDC86 CCDC88C CDC42EP3 CDC7 CDCA2 CENPF CENPN CENPO CHN2 CPNE8 CREM CYB5A CYB5B CYP51A1 DCAF17 DCAF6 DDIAS DHCR24 DLX2 DNAJA4 DNAJC10 DNASE2B DONSON EAF2 EIF5B ELK4 ELOVL2 ENDOD1 ENTREP1 EPDR1 ERP44 EYA1 F2RL1 FAM76B FANCI FANCM FAS FBN1 FBXO9 FKBP1B FKBP5 FLRT3 FREM1 FRK G3BP2 GALNT7 GCFC2 GDF11 GINS3 GMNN GNAI1 GNB4 GOLIM4 GPX3 H3C7 HGF HHEX HIPK2 HMGCR IFRD1 IFT140 IL7 INSM1 IQGAP2 KCNG3 KCNH6 KCNS3 KCTD9 KHDRBS3 LGI1 LIMS1 LIN7A LIPG LMNB1 LNPEP LOX LRATD1 MAD2L1 MAGOHB MAP2 MAP9 MCCC2 MCM10 MCM7 MCM8 MFAP3 MMP10 MPHOSPH9 MSH6 MSI2 MTAP NHSL1 NIPA2 NPR3 NR0B1 NR2F1 NRP1 NSD2 PCNA PDE3B PHF20L1 PLOD2 PLPP3 PM20D2 PMAIP1 PMCH PMEPA1 PPM1H PRKACB PRKRIP1 PRPS1 PRSS23 PSMG1 PTPRM RAB27A RAD51AP1 RAD51C RELN RERE RFK RFX6 RHOBTB3 ROR1 RPS24 SAXO6 SEL1L SERAC1 SLC10A4 SLC20A1 SLC26A2 SLC27A3 SLC2A3 SLC35B4 SLC39A8 SLK SNRPA1 SPOCK1 SPRTN SPTSSA SRFBP1 ST6GALNAC1 STARD4 STEAP1 STYK1 TAC1 TACC1 TAF8 TAFA1 TBC1D30 TFPI THBS1 THRB TIA1 TK1 TMED5 TMEM121B TMEM87A TMTC2 TPD52 TRMT6 TRPC7 TUT7 UBE2G2 UNK WWTR1 YBX3 ZBTB16 ZNF350 ZNF614 ZNF649 ZSCAN9 ZWINT

Column: 1471-2164-13-355-S4.xlsx-direct_AR-repression_Cmpd30-UP-HUGO
Genes (295): ABCC5 ABCG1 ACAD8 ACE ACKR3 ACOX2 ACSL5 ADAMTSL1 ADCY2 ADORA2B ADPRM ALDH3B2 AMN1 ANK2 APH1B APLN APOLD1 AQP3 ARHGAP24 ARHGAP6 ARHGEF3 ARLN ASB9 ATM ATOH8 ATP8B2 ATXN3 ATXN7L1 AUH BAIAP2L1 BAMBI BCAS1 BCL11A BDH2 BEND7 BHLHE41 BKGD BLNK BLTP1 BMX BRAF C14orf132 CA12 CALD1 CAT CCDC9B CCNO CDC37L1 CDCA7L CDRT4 CEMIP CEP126 CFAP300 CHMP1B CHST12 CLMN COBL CPLX2 CPQ CPT1A CREBRF CRYL1 CSRNP3 CYTH3 DAZAP2 DCLK1 DDIT4 DEAF1 DEGS2 DGAT2 DMKN DNAH5 DNAJC4 DOCK2 DUSP2 DUSP4 EFNA1 EHF EIF4E3 EPHX2 ERO1B ERP27 FAM117B FAM135A FAM234B FBXL4 FBXO32 FHIT FHL1 FOXN3 FRAS1 FREM2 FXYD5 FYCO1 FYN GALC GJA3 GLIPR1 GPER1 GRAMD2B GSTA4 GSTK1 HABP2 HAGHL HBP1 HMGCS2 HOPX HOXA2 HOXC9 HPGD HSD17B14 HSPG2 ID2 ID3 IFT43 IFT80 IGFBP7 IGSF3 IMPACT IQCH IRF2BP2 ITGB5 ITGB8 ITPR1 ITPRIP ITSN1 JMJD1C KALRN KCNG1 KCNMB2 KCNQ1 KCTD16 KLF7 KLF9 KREMEN1 LAPTM4B LDLRAD4 LEPR LGALS3 LGALS8 LHX6 LRP10 LRRC28 LSM11 LYPD6B MAB21L3 MAFF MAML2 MAP1LC3A MAP2K5 MAP7D2 MBD5 MBOAT1 MCC MICAL2 MID1 MPST MR1 MRPL10 MTARC2 MTURN MYLK NAV2 NCAM1 NET1 NFAT5 NHSL3 NIPAL3 NIPSNAP1 NMNAT2 NMT2 NRXN1 NSMCE1 NTM NTNG2 NUDT13 OAT OLFM4 OSBPL1A P4HA3 PACRGL PAPSS1 PARD3B PCMTD1 PDE4B PEX6 PIGL PKIG POU2AF2 PPIL6 PPP1R3C PRAME PRKCA PSD3 PSD4 PTGR3 PTP4A3 QSOX1 R3HDM2 RAB11FIP1 RAD52 RAMP1 RASL10B RCBTB1 REXO2 RFFL RGS4 RIMS1 RPH3AL RSPH1 RUNX2 SAMD4A SAT1 SC5D SCARB2 SCGB2A1 SCGN SCRN2 SERP1 SGSM1 SH3YL1 SHISA2 SIDT2 SLC16A10 SLC18B1 SLC1A1 SLC2A10 SLC2A12 SLC35D2 SLC39A11 SLC4A4 SLC6A4 SLC9B2 SMAD9 SNED1 SNUPN SNX1 SNX24 SOCS2 SORL1 SOS2 SPTBN4 SRR SSPN ST6GALNAC5 STON1 STPG1 SULT2B1 SYT7 SYTL2 TAL2 TBC1D1 TCIM TERF2 TFF1 TGFB3 TGM4 THSD4 TLCD4 TM7SF2 TMC5 TMEM106B TMEM230 TMEM42 TMEM45B TMEM80 TNFSF10 TOX TPM4 TRAF3IP2 TRIB1 TRIM45 TRIM52 TSC22D3 TSHZ1 TSPAN12 TSPAN5 TSPYL5 TTLL6 TTR TTYH2 UCP2 ULK2 USP48 VAMP4 VEGFA VSTM2A WASHC3 WDR7 WNK4 YAP1 ZBTB26 ZNF33B ZNF610 ZNF638

Column: 1471-2164-13-355-S2.pdf-4-Gene
Caption: R1881(+) and R1881(−) samples respectively. For subsequent analyses, we focused on the 16907 and **2**  Additional file 2sFile1. AR binding sites list  Click here for file
Genes (7): ACOX2 CYP51A1 DHCR24 HMGCR PAPSS1 STARD4 SULT2B1
